Paper: PMC11762539 (part 1 of 7)
Gene lists read by software from the paper's tables and supplementary files (Rummagene). Names were converted to human gene symbols, whatever the organism studied; row order is not kept.

Column: 12920_2025_Article_2087.nxml-Table_3-Gene_Name
Genes (24): ANLN, ARMC10, ASB1, DES, DVL3, ECM2, EPB41L2, GJA1, KCTD13, KIF23, KIRREL3, KLHL12, KLHL8, LTBP3, PACSIN2, RGPD5, SH3BP4, SNX4, SPECC1L, SPTBN1, STMN1, TRIOBP, TTLL9, WDR90

Column: 12920_2025_Article_2087.nxml-Table_4-Gene_Name; 12920_2025_2087_MOESM6_ESM.csv--genesymbol
Genes (18): ACTR3B, CAPZA1, CTNND2, FBLN2, GJB1, GOLGA6L6, ITGA1, KRT35, KRTAP3-2, MAGEA8, MYO19, NTN1, SEPTIN8, SH3RF1, STRC, TBL3, THBS4, VCAN

Column: 12920_2025_2087_MOESM1_ESM.xlsx-sperm-scaffol-adaptor-Gene
Genes (250): AGER, AKAP13, AKAP5, AKAP6, AKAP9, AKT1, AMBRA1, ANAPC1, AP5B1, APBA1, APBB1, APP, APPL1, AR, ARF6, ARRB1, ARRB2, AXIN1, AXIN2, BAIAP2, BANK1, BCAR1, BCL2, BMP4, BRCA1, BTRC, CALM1, CAPN3, CARD9, CAV1, CAV2, CBL, CDH1, CEMIP, CHCHD3, CHEK1, CHUK, CLSPN, CNKSR1, COL11A2, CREBBP, CRK, CSNK2A1, CTNNB1, CUL1, CUL3, CXCR2, DAB2IP, DAXX, DCAF7, DDB1, DDX3X, DDX5, DISC1, DLG1, DLG5, DLGAP3, DOK1, DYRK1A, ECPAS, EDC4, EGFR, EGLN1, EIF4G1, EPHB2, ERCC2, FBXW10B, FCGR3A, FCGR3B, FHL2, FLNA, FMR1, FN1, FNTA, FRS2, FUS, FYB1, GAB1, GAB2, GEMIN5, GGA2, GRAP, GRAPL, GRIP1, HLA-A, HLA-B, HLA-C, HLA-E, HLA-F, HLA-G, HNRNPA1, HOMER1, HOMER2, HSPA5, HYDIN, IFNB1, IGF1, IKBKB, IKBKE, IQGAP1, IRAK4, IRF3, IRS1, ISCU, KCNH2, KHDRBS1, KIF5C, KIR3DL1, KLHL3, KNL1, KRAS, LAMTOR1, LAMTOR2, LAMTOR3, LIMD1, LMNA, LRWD1, LY6G6F, MAGEA8, MAP2K4, MAP3K2, MAPK1, MAPK3, MAPK8, MAPK8IP3, MAPKAP1, MAPKBP1, MAPT, MAVS, MDM2, MECP2, MED28, MEN1, MET, MICAL3, MPP7, MTOR, MYC, MYD88, NBN, NCK1, NCK2, NCSTN, NEDD9, NEU1, NFKB1, NHERF1, NHERF2, NHERF4, NLGN3, NLRP3, NOLC1, NPHS1, OPTN, PAK1, PAQR3, PDCD6IP, PDZK1, PEA15, PHETA2, PICK1, PIP5K1C, PLCG1, PLEKHM1, PPL, PRAMEF6, PRKCA, PRKCB, PRMT5, PRNP, PTEN, PTK2, PTPN1, PTPRA, PXN, RACK1, RGS14, RPTOR, SAMSN1, SASH1, SAV1, SDCBP, SEL1L, SEPTIN2, SEPTIN9, SH3PXD2A, SH3PXD2B, SH3RF1, SHANK1, SHANK3, SHB, SHC1, SIRT1, SKP1, SLC9A1, SNCA, SP1, SPAG9, SPPL2C, SPTBN1, SQSTM1, SRC, STAT1, STAT3, STING1, STRN, STRN3, SUZ12, SYK, SYNE2, TAF5, TAF6, TANK, TBK1, TBL3, TCAP, TCF7L2, TCOF1, TGFB1I1, THOC3, TICAM1, TICAM2, TJP1, TLR2, TLR4, TNF, TNRC6A, TP53, TP53BP1, TPR, TRAF3, TRAF6, TREX2, TRIM5, TRIP10, UBQLN2, UTP4, VHL, VIM, WDR26, WDR36, WDR46, WDR5, WDR83, WNK4, WRAP53, WTIP, XPA, YWHAE, YWHAG

Column: 12920_2025_2087_MOESM1_ESM.xlsx-sperm-extracellular-matrix-Symbol
Genes (253): ABL1, ACAN, ADAMTS1, ADAMTS13, ADAMTS4, ADAMTS5, ADIPOQ, AGT, AGTR1, AHSG, AKT1, ALK, ALPL, ANGPT2, ANXA2, APOA1, APOE, APP, AR, ASPN, BAX, BGN, BMP2, BRAF, BRCA1, BSG, CALR, CAV1, CCL2, CCN1, CCN2, CCND1, CD4, CDH1, CDKN1A, CDKN1B, CFH, CHI3L1, CLU, COL10A1, COL11A1, COL11A2, COL14A1, COL17A1, COL18A1, COL1A1, COL1A2, COL2A1, COL3A1, COL4A1, COL4A2, COL4A3, COL4A4, COL4A5, COL5A1, COL5A2, COL6A1, COL6A3, COL7A1, COL8A2, COL9A1, COL9A2, COL9A3, COMP, CST3, CTNNB1, CTNND2, CTSB, CXCL12, CXCL8, CXCR4, DCN, DPP4, ECM1, ECM2, EDN1, EFEMP1, EFEMP2, EGFR, ELANE, ELN, ENG, ERCC2, ESR1, ESR2, EZH2, F2, F3, F7, FBLN1, FBLN2, FBLN5, FBN1, FGA, FGB, FGF2, FGF23, FGFR2, FGG, FLG, FMOD, FN1, FOXO3, FRAS1, FREM1, FREM2, FREM3, GDF15, GH1, GSK3B, HDAC1, HGF, HIF1A, HMGB1, HMOX1, HPSE, HSP90AA1, HSPA5, HSPG2, HTRA1, HTT, ICAM1, IDH1, IFNG, IGF1, IGF1R, IGFBP3, IGFBP7, IL10, IL17A, IL1A, IL1B, IL6, ITGA2, ITGAV, ITGB1, ITGB3, KDR, KRT35, KRTAP3-2, LAMA1, LAMA5, LAMC1, LAMC2, LDLR, LGALS1, LGALS3, LMNA, LRP1, LTBP1, LTBP2, LUM, MAPK1, MAPK14, MAPK3, MAPT, MATN3, MECP2, MGP, MMP1, MMP10, MMP11, MMP12, MMP13, MMP14, MMP19, MMP2, MMP3, MMP7, MMP8, MMP9, MUC1, MUC2, MUC5AC, MYC, NAMPT, NF1, NFE2L2, NLRP3, NOS2, NOTCH1, NPPB, NRG1, NTN1, PARP1, PCSK9, PDGFRA, PDPN, PIK3CA, PKM, PLAUR, PLG, POSTN, PTEN, PTGS2, PTK2, PTX3, PXDN, RARRES2, RB1, RELN, RUNX1, RUNX2, S100A4, S100A9, SERPINA1, SERPINE1, SERPINF1, SHH, SIRT1, SMAD3, SMAD4, SOD2, SOX2, SOX9, SP1, SPARC, SPON1, SPON2, SPP1, SRC, STAT3, STRC, TFPI2, TGFB1, TGFB2, TGFBI, TGM2, THBS1, THBS4, TIMP1, TIMP2, TIMP3, TLR2, TLR3, TLR4, TLR9, TNC, TNF, TNFRSF11B, TNFRSF1A, TNFRSF1B, TNXB, TP53, TP63, VCAN, VEGFA, VHL, VTN, VWF, WNT5A, WT1, YAP1

Column: 12920_2025_2087_MOESM1_ESM.xlsx-sperm-actin-binding-Symbol
Genes (252): ABITRAM, ABL1, ABL2, ABLIM1, ABLIM2, ABLIM3, ABRA, ACTB, ACTG1, ACTN1, ACTN2, ACTN3, ACTN4, ACTR2, ACTR3, ACTR3B, ADAM8, ADD1, ADD2, AFDN, ALDOA, AMOT, ANG, ANLN, ARHGEF7, ARPC1A, ARRB1, ASPM, BAIAP2, BAIAP2L1, CALD1, CAMK2A, CAMK2B, CAP1, CAPG, CAPZA1, CAPZB, CASP3, CCDC88A, CCR5, CD226, CD2AP, CEACAM1, CFL1, CLTC, CNN1, CNN2, CNN3, CORO1A, CORO1B, CORO1C, CORO2A, CORO2B, CORO6, COTL1, CSRP3, CTNNA1, CTTN, CXCR4, DAAM1, DAG1, DBN1, DBNL, DES, DIAPH1, DIAPH3, DIXDC1, DMD, DMTN, DNASE1, DNM1, DST, EGF, EGFR, EMD, ENAH, ENC1, EPB41, EPB41L1, EPB41L2, EPB41L3, EPS8, EZR, F3, FER, FERMT2, FGD4, FHL3, FLII, FLNB, FLNC, FSCN1, FXYD5, GATA4, GBP1, GC, GFER, GIPC1, GJB1, GOLGA6L6, GOLPH3, GSN, HAX1, HDAC6, HIP1, HMGB1, HNRNPU, INF2, INO80, INPPL1, IQGAP1, IQGAP2, ITGA1, ITGB1, KCNMA1, KIF18A, KIF5B, KLHL2, KPTN, LASP1, LATS1, LATS2, LCP1, LDB3, LGALS3, LIMA1, LIMCH1, LIMK1, LMO7, LOXL2, LRP1, LRRK2, LSP1, LYN, MACF1, MAP1A, MAP1B, MAPT, MEFV, MICAL1, MRTFA, MSN, MTSS1, MYBL2, MYBPC3, MYH10, MYH9, MYLK, MYO19, MYO1C, MYO6, MYO7A, MYO9B, MYOT, NAV3, NEB, NEBL, NF2, NOD2, NOS3, NUMA1, OPHN1, P4HB, PAK1, PALLD, PARVA, PARVB, PAWR, PDLIM1, PDLIM2, PDLIM5, PDLIM7, PFN1, PFN2, PHACTR1, PIP, PLD1, PLEC, PLS3, POF1B, PRDX1, PRDX4, PRKCQ, PRKN, PTK2, PTPA, RAB8A, RDX, S100A4, SCIN, SELPLG, SEPTIN8, SHANK3, SLC45A2, SLC6A2, SMTN, SNCA, SNTA1, SORBS1, SPTA1, SPTAN1, SPTB, SPTBN1, SPTBN2, SPTBN4, SSH1, SYN1, SYNE1, SYNE2, SYNPO, TAGLN, TAGLN2, TLN1, TLN2, TMOD1, TMOD3, TMSB4X, TNFSF11, TNNC1, TNNI1, TNNI2, TNNI3, TNNT2, TNS1, TNS4, TPM1, TPM2, TPM3, TPM4, TRIOBP, TRPC5, TRPM7, TRPV4, TTN, TWF1, TWF2, UTRN, VASH1, VASH2, VASP, VAV1, VCL, VIL1, WAS, WASF1, WASF2, WASF3, WASL, WIPF1, XIRP1, XIRP2, YWHAH

Column: 12920_2025_2087_MOESM2_ESM.xlsx-sertoli-scaffol-adaptor-Gene
Genes (259): AGER, AKAP13, AKAP5, AKAP6, AKAP9, AKT1, AMBRA1, ANAPC1, AP5B1, APBA1, APBB1, APP, APPL1, AR, ARF6, ARMC10, ARRB1, ARRB2, ASB1, AXIN1, AXIN2, BAIAP2, BANK1, BCAR1, BCL2, BMP4, BRCA1, BTRC, CALM1, CAPN3, CARD9, CAV1, CAV2, CBL, CDH1, CEMIP, CHCHD3, CHEK1, CHUK, CNKSR1, COL11A2, CREBBP, CRK, CSNK2A1, CTNNB1, CUL1, CUL3, CXCR2, DAB2IP, DAXX, DCAF7, DDB1, DDX3X, DDX5, DES, DISC1, DLG1, DLG5, DLGAP3, DOK1, DVL3, DYRK1A, ECPAS, EDC4, EGFR, EGLN1, EIF4G1, EPHB2, ERCC2, FBXW10B, FCGR3A, FCGR3B, FHL2, FLNA, FMR1, FN1, FNTA, FRS2, FUS, FYB1, GAB1, GAB2, GEMIN5, GGA2, GJA1, GRAP, GRAPL, GRIP1, HLA-A, HLA-B, HLA-C, HLA-E, HLA-F, HLA-G, HNRNPA1, HOMER1, HOMER2, HSPA5, HYDIN, IFNB1, IGF1, IKBKB, IKBKE, IQGAP1, IRAK4, IRF3, IRS1, ISCU, KCNH2, KCTD13, KHDRBS1, KIF5C, KIR3DL1, KIRREL3, KLHL12, KLHL3, KLHL8, KNL1, KRAS, LAMTOR1, LAMTOR2, LAMTOR3, LIMD1, LMNA, LRWD1, LY6G6F, MAP2K4, MAP3K2, MAPK1, MAPK3, MAPK8, MAPK8IP3, MAPKAP1, MAPKBP1, MAPT, MAVS, MDM2, MECP2, MED28, MEN1, MET, MICAL3, MPP7, MTOR, MYC, MYD88, NBN, NCK1, NCK2, NCSTN, NEDD9, NEU1, NFKB1, NHERF1, NHERF2, NHERF4, NLGN3, NLRP3, NOLC1, NPHS1, OPTN, PAK1, PAQR3, PDCD6IP, PDZK1, PEA15, PHETA2, PICK1, PIP5K1C, PLCG1, PLEKHM1, PPL, PRAMEF6, PRKCA, PRKCB, PRMT5, PRNP, PTEN, PTK2, PTPN1, PTPRA, PXN, RACK1, RGPD5, RGS14, RPTOR, SAMSN1, SASH1, SAV1, SDCBP, SEL1L, SEPTIN2, SEPTIN9, SH3BP4, SH3PXD2A, SH3PXD2B, SHANK1, SHANK3, SHB, SHC1, SIRT1, SKP1, SLC9A1, SNCA, SNX4, SP1, SPAG9, SPECC1L, SPPL2C, SPTBN1, SQSTM1, SRC, STAT1, STAT3, STING1, STRN, STRN3, SUZ12, SYK, SYNE2, TAF5, TAF6, TANK, TBK1, TCAP, TCF7L2, TCOF1, TGFB1I1, THOC3, TICAM1, TICAM2, TJP1, TLR2, TLR4, TNF, TNRC6A, TP53, TP53BP1, TPR, TRAF3, TRAF6, TREX2, TRIM5, TRIP10, UBQLN2, UTP4, VHL, VIM, WDR26, WDR36, WDR46, WDR5, WDR83, WNK4, WRAP53, WTIP, XPA, YWHAE, YWHAG

Column: 12920_2025_2087_MOESM2_ESM.xlsx-sertoli-extracellular-matrix-Symbol
Genes (247): ABL1, ACAN, ADAMTS1, ADAMTS13, ADAMTS4, ADAMTS5, ADIPOQ, AGT, AGTR1, AHSG, AKT1, ALK, ALPL, ANGPT2, ANXA2, APOA1, APOE, APP, AR, ASPN, BAX, BGN, BMP2, BRAF, BRCA1, CALR, CAV1, CCL2, CCN1, CCN2, CCND1, CD4, CDH1, CDKN1A, CDKN1B, CFH, CHI3L1, CLU, COL10A1, COL11A1, COL11A2, COL14A1, COL17A1, COL18A1, COL1A1, COL1A2, COL2A1, COL3A1, COL4A1, COL4A2, COL4A3, COL4A4, COL4A5, COL5A1, COL5A2, COL6A1, COL6A3, COL7A1, COL8A2, COL9A1, COL9A2, COL9A3, COMP, CST3, CTNNB1, CTSB, CXCL12, CXCL8, CXCR4, DCN, DPP4, ECM1, ECM2, EDN1, EFEMP1, EFEMP2, EGFR, ELANE, ELN, ENG, ERCC2, ESR1, ESR2, EZH2, F2, F3, F7, FBLN1, FBLN2, FBLN5, FBN1, FGA, FGB, FGF2, FGF23, FGFR2, FGG, FLG, FMOD, FN1, FOXO3, FRAS1, FREM1, FREM2, FREM3, GDF15, GH1, GSK3B, HDAC1, HGF, HIF1A, HMGB1, HMOX1, HPSE, HSP90AA1, HSPA5, HSPG2, HTRA1, HTT, ICAM1, IDH1, IFNG, IGF1, IGF1R, IGFBP3, IGFBP7, IL10, IL17A, IL1A, IL1B, IL6, ITGA2, ITGAV, ITGB1, ITGB3, KDR, LAMA1, LAMA5, LAMC1, LAMC2, LDLR, LGALS1, LGALS3, LMNA, LRP1, LTBP1, LTBP2, LTBP3, LUM, MAPK1, MAPK14, MAPK3, MAPT, MATN3, MECP2, MGP, MMP1, MMP10, MMP11, MMP12, MMP13, MMP14, MMP19, MMP2, MMP3, MMP7, MMP8, MMP9, MUC1, MUC2, MUC5AC, MYC, NAMPT, NF1, NFE2L2, NLRP3, NOS2, NOTCH1, NPPB, NRG1, PARP1, PCSK9, PDGFRA, PDPN, PIK3CA, PKM, PLAUR, PLG, POSTN, PTEN, PTGS2, PTK2, PTX3, PXDN, RARRES2, RB1, RELN, RUNX1, RUNX2, S100A4, S100A9, SERPINA1, SERPINE1, SERPINF1, SHH, SIRT1, SMAD3, SMAD4, SOD2, SOX2, SOX9, SP1, SPARC, SPON1, SPON2, SPP1, SRC, STAT3, TFPI2, TGFB1, TGFB2, TGFBI, TGM2, THBS1, TIMP1, TIMP2, TIMP3, TLR2, TLR3, TLR4, TLR9, TNC, TNF, TNFRSF11B, TNFRSF1A, TNFRSF1B, TNXB, TP53, TP63, VCAN, VEGFA, VHL, VTN, VWF, WNT5A, WT1, YAP1

Column: 12920_2025_2087_MOESM2_ESM.xlsx-sertoli-actin-binding-Symbol
Genes (250): ABITRAM, ABL1, ABL2, ABLIM1, ABLIM2, ABLIM3, ABRA, ACTB, ACTG1, ACTN1, ACTN2, ACTN3, ACTN4, ACTR2, ACTR3, ADAM8, ADD1, ADD2, AFDN, ALDOA, AMOT, ANG, ANLN, ARHGEF7, ARPC1A, ARRB1, ASPM, BAIAP2, BAIAP2L1, CALD1, CAMK2A, CAMK2B, CAP1, CAPG, CAPZA1, CAPZB, CASP3, CCDC88A, CCR5, CD226, CD2AP, CEACAM1, CFL1, CLTC, CNN1, CNN2, CNN3, CORO1A, CORO1B, CORO1C, CORO2A, CORO2B, CORO6, COTL1, CSRP3, CTNNA1, CTTN, CXCR4, DAAM1, DAG1, DBN1, DBNL, DES, DIAPH1, DIAPH3, DIXDC1, DMD, DMTN, DNASE1, DNM1, DST, EGF, EGFR, EMD, ENAH, ENC1, EPB41, EPB41L1, EPB41L2, EPB41L3, EPS8, EZR, F3, FER, FERMT2, FGD4, FHL3, FLII, FLNC, FSCN1, FXYD5, GATA4, GBP1, GC, GFER, GIPC1, GJA1, GOLPH3, GSN, HAX1, HDAC6, HIP1, HMGB1, HNRNPU, INF2, INO80, INPPL1, IQGAP1, IQGAP2, ITGB1, KCNMA1, KIF18A, KIF23, KIF5B, KLHL2, KPTN, LASP1, LATS1, LATS2, LCP1, LDB3, LGALS3, LIMA1, LIMCH1, LIMK1, LMO7, LOXL2, LRP1, LRRK2, LSP1, LYN, MACF1, MAP1A, MAP1B, MAPT, MEFV, MICAL1, MRTFA, MSN, MTSS1, MYBL2, MYBPC3, MYH10, MYH9, MYLK, MYO1C, MYO6, MYO7A, MYO9B, MYOT, NAV3, NEB, NEBL, NF2, NOD2, NOS3, NUMA1, OPHN1, P4HB, PACSIN2, PAK1, PALLD, PARVA, PARVB, PAWR, PDLIM1, PDLIM2, PDLIM5, PDLIM7, PFN1, PFN2, PHACTR1, PIP, PLD1, PLEC, PLS3, POF1B, PRDX1, PRDX4, PRKCQ, PRKN, PTK2, PTPA, RAB8A, RDX, S100A4, SCIN, SELPLG, SHANK3, SLC45A2, SLC6A2, SMTN, SNCA, SNTA1, SORBS1, SPTA1, SPTAN1, SPTB, SPTBN1, SPTBN2, SPTBN4, SSH1, STMN1, SYN1, SYNE1, SYNE2, SYNPO, TAGLN, TAGLN2, TLN1, TLN2, TMOD1, TMOD3, TMSB4X, TNFSF11, TNNC1, TNNI1, TNNI2, TNNI3, TNNT2, TNS1, TNS4, TPM1, TPM2, TPM3, TPM4, TRIOBP, TRPC5, TRPM7, TRPV4, TTN, TWF1, TWF2, UTRN, VASH1, VASH2, VASP, VAV1, VCL, VIL1, WAS, WASF1, WASF2, WASF3, WASL, WDR90, WIPF1, XIRP1, XIRP2, YWHAH

Column: 12920_2025_2087_MOESM5_ESM.xlsx-iNOA_macrophage_DEGs-Unnamed_0
Genes (1644): A2M, AAMP, ABCA8, ABCE1, ABCG1, ABHD1, ABL2, ACAP1, ACE, ACOT13, ACP1, ACR, ACRBP, ACRV1, ACSBG2, ACSL1, ACSL3, ACSL4, ACTG1, ACTL7A, ACTL7B, ACTL9, ACTR2, ACTR3, ACTRT2, ACTRT3, ADA2, ADAD1, ADAM10, ADAM17, ADAM29, ADAMTS1, ADD3, ADGRE5, ADGRG6, ADIPOR1, ADIPOR2, ADM, ADPRH, ADRB2, ADRM1, ADSS1, AFF4, AFG1L, AGBL5, AGPAT2, AHNAK, AHR, AIDA, AK1, AKAP1, AKAP12, AKAP13, AKAP19, AKAP3, AKAP4, AKAP9, AKR1B1, ALDH1A1, ALDH9A1, ALKBH7, AMN1, ANAPC11, ANKH, ANKRD37, ANKRD7, ANP32B, ANTKMT, ANXA5, ANXA7, AP1S2, AP2S1, APH1B, APMAP, APOBEC3C, APP, AQP5, AREG, ARF4, ARF6, ARHGAP28, ARHGAP35, ARHGAP9, ARID4A, ARID4B, ARID5B, ARIH1, ARL2, ARL4A, ARL4C, ARL5B, ARL6IP4, ARL8B, ARMC12, ARMC3, ARMCX1, ARMCX3, ARPC3, ARPC5, ARPC5L, ARRDC2, ASAH1, ASB17, ASRGL1, ATAD1, ATF3, ATF4, ATF6, ATG3, ATP13A3, ATP1A1, ATP1A3, ATP1B1, ATP1B3, ATP2A2, ATP2B1, ATP5F1D, ATP5F1E, ATP5IF1, ATP5MC2, ATP5ME, ATP5PD, ATP5PO, ATP6AP1, ATP6AP2, ATP6V1B2, ATP6V1F, ATRX, AURKAIP1, AXL, AZIN1, B3GNT5, B4GALT1, BAG1, BAG3, BAG5, BAG6, BANF2, BAP1, BASP1, BAZ1A, BAZ1B, BBIP1, BBLN, BCAP29, BCAT1, BCL2, BCL2L11, BCL2L14, BCL6, BCLAF1, BEX3, BHLHE40, BHLHE41, BICD2, BIRC3, BLOC1S6, BLVRB, BNIP3L, BOD1L1, BOD1L2, BPIFA3, BRD10, BRD3, BRD4, BRD8, BRDT, BRK1, BSG, BTBD1, BTF3, BTG1, BUD31, C10orf120, C10orf53, C10orf62, C11orf58, C11orf71, C11orf96, C15orf61, C16orf82, C1QA, C1QC, C1R, C1S, C1orf56, C20orf141, C20orf144, C3, C5AR1, C8orf88, C9orf72, CAB39, CABS1, CABYR, CACYBP, CADM1, CALD1, CALM1, CALM3, CALR, CAMK2D, CAMK2N1, CAMLG, CANX, CAPZA3, CARHSP1, CAST, CATSPERT, CATSPERZ, CAVIN1, CAVIN3, CBLN1, CBX3, CBX4, CBY2, CCAR1, CCDC107, CCDC110, CCDC126, CCDC136, CCDC169, CCDC34, CCDC47, CCDC54, CCDC59, CCDC62, CCDC7, CCDC70, CCDC74A, CCDC85B, CCDC88A, CCDC90B, CCDC91, CCDC92, CCER1, CCHCR1, CCIN, CCL2, CCL20, CCL3L3, CCL4L2, CCN1, CCND2, CCNH, CCNI, CCPG1, CCRL2, CCSER2, CCT2, CCT6B, CCT7, CD14, CD163, CD1C, CD22, CD302, CD37, CD44, CD46, CD53, CD55, CD63, CD68, CD69, CD72, CD81, CD83, CD84, CD86, CD99, CDC34, CDC42, CDC42EP3, CDC42SE1, CDC50A, CDH1, CDK6, CDKN1A, CDKN3, CEBPB, CELF2, CEMIP2, CENPU, CEP112, CEP170, CERS2, CETN1, CFAP107, CFAP184, CFAP210, CFAP276, CFAP298, CFAP36, CFAP53, CFAP90, CFAP91, CFAP97D1, CFD, CFL1, CFLAR, CH25H, CHCHD2, CHCT1, CHD1, CHD2, CHD4, CHIC2, CHKA, CHMP4B, CHSY1, CIB1, CIBAR1, CIMIP6, CKB, CKLF, CLDN1, CLEC10A, CLGN, CLIC4, CLK1, CLMN, CLPB, CLTC, CLU, CMC2, CMIP, CMPK1, CMTM2, CMTM6, CNOT2, CNOT6L, CNPY3, CNTRL, COA8, COIL, COL15A1, COL1A2, COMMD3, COPA, COPE, COPRS, COPS3, COPS5, COPS9, CORO1A, COTL1, COX4I1, COX5A, COX5B, COX6A1, COX7A2, COX7B2, COX8C, CPEB4, CPM, CRAT, CREG1, CRISP2, CRISPLD2, CRTAP, CS, CSF1R, CSNK1G2, CSNK2A2, CSNK2B, CST3, CTNNB1, CTSB, CTSC, CTSL, CUL3, CWC15, CXCL1, CXCL12, CXCL16, CXCL2, CXCL8, CXCR4, CXXC5, CYB5R2, CYB5R4, CYBA, CYBB, CYBRD1, CYCS, CYLC1, CYLC2, CYP1B1, CYRIA, CYTH4, DAB2, DALRD3, DARS1, DBF4, DCN, DCP1A, DCUN1D1, DDAH2, DDIT4, DDT, DDX18, DDX20, DDX21, DDX24, DDX25, DDX3X, DDX3Y, DDX4, DDX5, DEK, DESI1, DGCR6L, DHCR24, DHRS7, DHX15, DHX36, DHX57, DHX9, DKKL1, DLK1, DNAAF1, DNAAF9, DNAJA1, DNAJB1, DNAJB6, DNAJB8, DNAJC18, DNAJC4, DNAJC5B, DNAL1, DNAL4, DNALI1, DNTTIP2, DOCK4, DOK2, DPCD, DPP7, DPYD, DPYSL2, DR1, DRAM1, DRAP1, DRG1, DSE, DUSP1, DUSP15, DUSP2, DUSP4, DUSP5, DUSP6, DXO, DYNC1I2, DYNLL1, DYNLRB2, DYNLT2B, DZIP1, EAF1, EBI3, ECRG4, EDEM1, EDF1, EEF1E1, EFCAB6, EGLN2, EGR1, EHD1, EIF1AX, EIF2AK3, EIF3A, EIF3F, EIF3G, EIF3L, EIF4A1, EIF4A2, EIF4A3, EIF4E, EIF4G2, EIF4H, EIF5, EIF5A2, EIF5AL1, EIF6, ELF1, ELL2, ELOB, ELOF1, EMB, EMC6, EMILIN2, ENPP4, EP300, EPB41L2, EPB41L3, ERGIC3, ERH, ERICH2, ERLN, ERN1, ESYT2, ETF1, ETFRF1, ETNK2, ETS2, ETV3, ETV5, EVI2B, EWSR1, EZR, FAAP20, FABP5, FADS1, FAF1, FAM107B, FAM120B, FAM209A, FAM209B, FAM220A, FAM222B, FAM229A, FAM229B, FAM81B, FANCD2OS, FANK1, FAU, FBRSL1, FBXO25, FBXW5, FCER1A, FCER1G, FCGBP, FCGR2C, FGD4, FGL2, FGR, FHAD1, FHL2, FHL5, FILIP1L, FIS1, FKBP5, FKBP8, FLII, FLNA, FLOT1, FLT1, FMNL1, FNBP1, FNDC8, FNIP2, FOSL1, FOXO3, FPR1, FSCN1, FSCN3, FSIP2, FTL, FTMT, FUBP1, FUS, FUZ, FXYD5, FYB1, G2E3, G3BP1, GABARAP, GADD45A, GADD45B, GALNT2, GAPDH, GAPDHS, GARIN1B, GARIN3, GARIN4, GARIN5A, GAS2L3, GAS7, GBP2, GGA1, GGN, GGTA1, GIGYF1, GIT1, GK2, GKAP1, GLO1, GLRX2, GLS, GMFG, GMPS, GNA13, GNAI3, GNAQ, GNAS, GNB1, GOLGA7, GOLGB1, GOLIM4, GPBP1, GPNMB, GPR137, GPR183, GPSM3, GPX4, GRB2, GREM1, GRK2, GRK4, GSAP, GSG1, GSTM3, GSTP1, GTF2A2, GTSF1, GTSF1L, GUK1, H1-0, H1-10, H1-7, H2AC1, H2AJ, H4C3, HCAR2, HCAR3, HDGFL1, HEMGN, HERPUD1, HES1, HEXB, HEXIM1, HIGD2A, HIPK3, HK1, HK2, HLA-A, HLA-B, HLA-C, HLA-DMA, HLA-DMB, HLA-DPA1, HLA-DPB1, HLA-DQA1, HLA-DQA2, HLA-DQB1, HLA-DRA, HLA-DRB1, HLA-DRB5, HLA-E, HMGB1, HMGB2, HMGB4, HMGCS1, HMGN5, HMOX2, HNRNPA0, HNRNPA1, HNRNPA2B1, HNRNPA3, HNRNPAB, HNRNPC, HNRNPDL, HNRNPH1, HNRNPH3, HNRNPK, HNRNPL, HNRNPM, HNRNPU, HOOK1, HSBP1, HSF1, HSP90AA1, HSP90AB1, HSP90B1, HSPA1A, HSPA1B, HSPA4L, HSPA5, HSPA8, HSPA9, HSPB1, HSPB6, HSPD1, HSPH1, HTATSF1, HVCN1, IAH1, ICA1, ID2, IDH3G, IDI1, IER2, IFI27L1, IFITM2, IFITM3, IFNGR2, IFRD1, IFT122, IFT20, IFT22, IFT38, IFT57, IGBP1, IGF1, IGFBP4, IGFBP5, IGFBP7, IGSF21, IGSF6, IK, IL10, IL16, IL1A, IL1RN, IL6, IL6ST, INHBA, INO80C, INPP1, INSIG1, INTS6, IPO5, IPO7, IQCF1, IQCF2, IQCF3, IQCF5, IRAK2, IRAK3, IRF1, IRF2BP2, IRF8, IRGC, IRS2, ISCA1, ITGAX, ITGB1, ITGB2, ITPRID2, ITPRIP, ITSN1, IVNS1ABP, IZUMO2, IZUMO4, JARID2, JMY, JPT1, JUNB, JUND, KANK2, KCTD12, KCTD20, KDELR1, KDM1A, KDM5B, KDSR, KHDRBS1, KHDRBS3, KIF2B, KIF2C, KIF5B, KIF5C, KIF9, KLF10, KLF2, KLF3, KLF4, KLF6, KLF9, KLHDC3, KLHL10, KMT2E, KNSTRN, KPNA2, KPNA4, KPNB1, KRABD1, KRTCAP2, LACC1, LACTB, LAMP2, LAMTOR1, LAMTOR3, LCA5L, LDHB, LDHC, LDLR, LELP1, LEMD1, LEPROT, LGALS3, LGALS3BP, LGMN, LHFPL2, LIAT1, LILRB5, LIMS1, LIPA, LITAF, LMO4, LRPAP1, LRRC37B, LRRC71, LRRC73, LRRIQ1, LRTM3, LRTOMT, LRWD1, LSM4, LSM7, LSP1, LST1, LTC4S, LUC7L3, LYAR, LYL1, LYLDT1, LYPD4, LYPLA1, LYVE1, LYZL2, LZIC, MACF1, MAEL, MAFF, MAGED1, MAGT1, MAN1A1, MAN1A2, MAN2A1, MANBA, MAP1B, MAP1LC3B, MAP1S, MAP2K1, MAP2K2, MAP2K3, MAP3K2, MAP3K5, MAP3K8, MAP4K4, MAPRE1, MARCKS, MARCKSL1, MATR3, MBNL3, MBP, MCL1, MCRIP1, MDH2, MEA1, MED13L, MED24, MEF2A, MERTK, METAP1, METAP2, MEX3C, MEX3D, MFAP3L, MFF, MFSD1, MGAT1, MGLL, MGP, MICOS10, MICOS13, MIDN, MIMS2, MIS18BP1, MISFA, MKNK1, MKRN2, MLF1, MLF2, MNS1, MOAP1, MOB1A, MORN2, MORN3, MORN5, MOSPD3, MPC2, MPEG1, MPP1, MRC1, MRFAP1, MRGBP, MRPL36, MRPL41, MRPL43, MRPL51, MRPL57, MRPS15, MRPS21, MS4A14, MS4A4A, MS4A5, MS4A6E, MS4A7, MT-ATP6, MT-ATP8, MT-CO1, MT-CO2, MT-CO3, MT-CYB, MT-ND1, MT-ND2, MT-ND3, MT-ND4, MT-ND4L, MT-ND5, MT2A, MTCH2, MTMR6, MTX1, MXD4, MXI1, MYADM, MYC, MYCBPAP, MYG1, MYH11, MYL12A, MYL6, MYLK, MYO1F, MZT2B, NAA20, NAA38, NAA50, NACA, NACA2, NAMPT, NAP1L1, NASP, NBN, NCKAP1L, NCOA4, NCOA7, NDRG1, NDUFA1, NDUFA11, NDUFA13, NDUFA2, NDUFA8, NDUFAF3, NDUFB4, NDUFB7, NDUFB8, NDUFC2, NDUFS5, NDUFS7, NDUFV2, NDUFV3, NEDD8, NELFE, NET1, NFE2L2, NFIA, NFIC, NFIL3, NFKB1, NFKBIA, NFKBIB, NFKBIE, NFKBIZ, NGLY1, NHSL2, NINJ1, NLRP1, NLRP3, NME3, NME5, NONO, NOP53, NOP58, NOSIP, NOTCH2, NPL, NPM1, NR2F2, NR4A3, NRDC, NTMT1, NUCKS1, NUCLEOLIN, NUFIP2, NUP155, NUP188, NUP214, NUPR2, OAT, OAZ3, OBSL1, ODF1, ODF2, OGFRL1, OLR1, OS9, OSCP1, OSER1, OSR2, OTUB2, P2RY13, PABPC1, PABPC4, PAFAH1B1, PAG1, PAIP2, PAPOLA, PAQR3, PAQR7, PARK7, PARP1, PCBP1, PCF11, PCM1, PCMT1, PCP2, PCSK4, PCYT2, PDCD5, PDCL2, PDE4B, PDE6D, PDGFB, PDGFRA, PDHA2, PDXK, PEG3, PER1, PFKFB3, PFKP, PGAM2, PGBDF, PGK2, PGP, PHACTR1, PHF7, PHKG2, PHLDA1, PHPT1, PIAS2, PIH1D2, PIK3R1, PIM3, PINK1, PKN1, PLAAT1, PLAAT5, PLAU, PLCZ1, PLD4, PLEK, PLEKHA1, PLEKHO1, PLIN2, PLK1, PLK2, PLK3, PLPP3, PLXDC2, PMS1, PNN, PNP, PNPLA8, PNRC1, PNRC2, POLR1F, POLR2I, POLR2L, PPA1, PPIF, PPIG, PPM1G, PPM1J, PPP1CC, PPP1R12A, PPP1R15B, PPP1R36, PPP1R7, PPP2R3C, PPP3CA, PPP3R1, PPP3R2, PPP4R3A, PRDM1, PRDX3, PRDX5, PRELID1, PRH1, PRM1, PRM2, PRNP, PROCA1, PRPF38B, PRPF40A, PRPH, PRR30, PRRC2C, PRRX1, PRXL2A, PSAP, PSENEN, PSMA1, PSMA4, PSMB3, PSMC1, PSMC5, PSMD3, PSMD8, PSME2, PSMF1, PSMG1, PSMG2, PTBP1, PTBP3, PTGDS, PTMA, PTMS, PTP4A2, PTPN1, PTTG1, PUM1, PURB, PXDC1, PYCARD, QKI, RAB11B, RAB11FIP1, RAB11FIP5, RAB1A, RAB31, RAB3IP, RAB5A, RAB7A, RABGGTB, RABIF, RAC1, RACK1, RAD21, RAD23A, RAD50, RAE1, RALGPS2, RANBP1, RANBP2, RANGAP1, RAP1GDS1, RAP2B, RAPGEF1, RAPGEF2, RAPH1, RASSF3, RASSF4, RASSF5, RASSF8, RBBP6, RBBP7, RBBP8, RBKS, RBM25, RBM3, RBM39, RBM47, RBMX, RCOR1, RDH11, RDX, REC8, REEP6, REL, RER1, RETREG1, RETREG2, REX1BD, RGCC, RGL1, RGS19, RGS22, RHBDF2, RHOB, RHOBTB3, RHOQ, RHOU, RIC8A, RILPL2, RIT1, RMND5B, RNASE1, RND2, RND3, RNF114, RNF122, RNF138, RNF139, RNF144B, RNF145, RNF151, RNF187, RNF19B, RNF32, RNF38, RNH1, ROCK1, ROCK2, ROPN1, ROPN1B, ROPN1L, RPGRIP1, RPL10, RPL10L, RPL13, RPL13A, RPL14, RPL15, RPL17, RPL18, RPL18A, RPL19, RPL23, RPL23A, RPL24, RPL26, RPL26L1, RPL28, RPL31, RPL34, RPL35, RPL35A, RPL36A, RPL37, RPL39L, RPL41, RPL7, RPL7A, RPL8, RPLP0, RPLP1, RPP38, RPS10, RPS15, RPS15A, RPS16, RPS2, RPS21, RPS26, RPS27, RPS3, RPS3A, RPS4X, RPS4Y1, RPS5, RPS6, RPS7, RPS9, RPSA, RRBP1, RRN3, RSRC2, RTL8C, RTN4, RTRAF, RUVBL2, RYBP, S100A10, S100A11, S100A4, S100A6, SAFB2, SAMD4A, SAMHD1, SAMSN1, SAP30, SAT1, SAYSD1, SC5D, SCCPDH, SCD, SDAD1, SDC2, SDCBP, SDHB, SEC11A, SEC31A, SEC61B, SEC62, SECISBP2L, SELENOH, SELENOP, SELENOW, SEMA6D, SERF2, SERINC1, SERPINA5, SERPINB1, SERPINB6, SERPINB9, SERPINE1, SERPINF1, SESN1, SET, SETD9, SF3A2, SF3B1, SFMBT2, SFPQ, SFRP1, SH2B3, SH3BP5, SH3GL3, SH3RF2, SH3TC1, SHARPIN, SHCBP1L, SIAH1, SIAH2, SIVA1, SKAP2, SKI, SLA, SLC11A2, SLC16A1, SLC19A2, SLC1A3, SLC1A5, SLC25A28, SLC25A3, SLC25A37, SLC25A5, SLC31A2, SLC38A2, SLC39A1, SLC39A13, SLC39A3, SLC4A7, SLC66A2, SLC7A5, SLCO2B1, SLFN11, SLK, SLTM, SMAD7, SMAP2, SMARCA1, SMARCA2, SMCP, SMIM3, SMIM47, SMKR1, SNRPB, SNRPG, SNU13, SNX10, SNX5, SNX9, SOAT1, SOCS6, SOCS7, SOD1, SOD2, SON, SORL1, SOS1, SPA17, SPACA1, SPACA3, SPACA4, SPACA7, SPACA9, SPACDR, SPAG17, SPAG6, SPARC, SPARCL1, SPATA17, SPATA18, SPATA19, SPATA20, SPATA22, SPATA24, SPATA3, SPATA33, SPATA4, SPATA46, SPATA6, SPATA7, SPATA9, SPATS1, SPCS1, SPEN, SPESP1, SPHK1, SPI1, SPINK2, SPMIP3, SPMIP4, SPMIP5, SPMIP6, SPRED1, SPTLC2, SPTY2D1, SQSTM1, SREBF2, SREK1, SRPK1, SRPK2, SRRM2, SRRT, SRSF1, SRSF11, SRSF2, SRSF5, SRSF6, SSB, SSPN, SSR4, SSX2IP, ST13, ST6GALNAC2, STARD10, STARD4, STAT6, STMN1, STOM, STRBP, STX11, STX16, SUCLG2, SUMO3, SUPT5H, SURF2, SVIP, SWAP70, SWI5, SYAP1, SYCP1, SYCP2, SYMPK, SYNCRIP, SYNE1, SYPL1, TAB2, TACC1, TADA3, TAF10, TAF1D, TAF9, TAGLN2, TAOK3, TARDBP, TBL1X, TBL2, TBPL1, TCEA2, TCEAL3, TCEAL4, TCEAL5, TCEAL9, TCERG1, TCF12, TCFL5, TCOF1, TCP10L, TCP11, TEKT1, TENT5C, TEX26, TEX30, TEX35, TEX38, TEX44, TEX46, TFAM, TFEC, TFRC, TGFB1, THBD, THEMIS2, THOC2, THUMPD3, TIMD4, TIMP1, TIMP2, TIMP3, TIPARP, TLE4, TLE5, TLR2, TM9SF3, TMA7, TMBIM4, TMCO2, TMCO5A, TMED10, TMED2, TMED5, TMED9, TMEM120A, TMEM126A, TMEM147, TMEM160, TMEM205, TMEM219, TMEM247, TMEM259, TMEM270, TMEM31, TMSB10, TMT1A, TNF, TNFAIP2, TNFAIP8, TNFRSF10B, TNFRSF11A, TNFRSF1B, TNP1, TNS1, TOB1, TOLLIP, TOMM7, TOP1, TP53BP2, TPD52L3, TPGS2, TPI1, TPM3, TPM4, TPP1, TPP2, TPPP2, TRA2B, TRAPPC2L, TREM1, TRIB1, TRIM13, TRIM36, TRIR, TRMT112, TSACC, TSC22D2, TSGA10, TSHZ2, TSKS, TSPAN16, TSPAN6, TSPO, TSPYL2, TSSC4, TSSK1B, TSSK2, TSSK3, TSSK6, TTC29, TUBA1A, TUBA3C, TUBA3D, TUBA4A, TUBB4B, TUBG1, TUT7, TXN, TYMP, TYROBP, UBA52, UBB, UBC, UBE2D1, UBE2G2, UBE2J2, UBE2N, UBE2S, UBL4B, UBQLN3, UBXN1, UBXN6, UCP2, UFM1, UGCG, UQCR10, UQCR11, USP12, USP2, USP36, USP53, UXT, VAPA, VARS1, VCF1, VEGFA, VIM, VMO1, VPS28, VPS29, VRK3, VSIG4, WASF1, WASF2, WASHC3, WBP4, WDR45B, WDR53, WDR54, WDR82, WLS, WSB1, XBP1, XPO1, XRCC6, XYLT2, YBX2, YBX3, YME1L1, YPEL1, YTHDC1, YWHAB, YWHAE, YWHAZ, ZBTB43, ZBTB7A, ZC2HC1C, ZC3H11D, ZC3H12C, ZC3H14, ZC3H6, ZCRB1, ZDHHC14, ZFAND3, ZFAND4, ZFAND5, ZFP36, ZMIZ1, ZMYND10, ZNF267, ZNF302, ZNF331, ZNF683, ZNF703, ZNF706, ZNRF4, ZPBP, ZPBP2, ZSWIM6, ZYX
